Paper: PMC6861289 (part 3 of 4)
Source: Rummagene, which extracts columns of genes from supplementary tables. Genes are given as human symbols even where the study used another organism, and not in the table's order.

Column: 41598_2019_53490_MOESM4_ESM.xlsx-Sheet1-Unnamed_1; 41598_2019_53490_MOESM11_ESM.xlsx-Up90_vs6h_Ins_AND_DOWN-Up_C_vs_Ins6h_340
Caption: identified 442 and 545 insulin-responsive genes at 90 min or 6 h, respectively. Conversely, SB4**3**  Dataset 3
Genes (331): ABCA1 ABCA9 ABCG1 ABI3 ABTB2 ACE ACSF2 ACTA2 ADA ADAM19 ADGRA2 ADGRF5 ADPRM AFAP1L1 AFF3 ALDH1A3 ANKRD13B ANTXR1 APBA1 APLN APOL3 AQP1 ARHGAP32 ARHGAP42 ARHGEF3 ARHGEF6 ARL4C ARRB1 ASS1 ASXL3 ATP8B3 AVPI1 BCL6B BMERB1 BMP2 C16orf46 CA5B CABYR CACNG6 CAMK4 CAMKK1 CASK CASP7 CCDC85B CCNA1 CCND2 CCRL2 CD109 CD2BP2 CD34 CD40 CDH11 CDH13 CDH6 CDKN1C CEACAM1 CERKL CES2 CHN1 CHN2 CHRNA1 CHST1 CHST2 CIC CLCN7 CLEC1A CMBL CMKLR1 COL12A1 COLEC12 COLGALT1 CORO2A CPNE8 CRACD CRTAC1 CRY2 CSF1 CTSB CTSF CXCR4 CXXC5 CYB5D2 CYBA CYYR1 DBNDD2 DCHS1 DELE1 DIPK2B DMTN DNMT3B DTNA DUSP16 DUSP3 EBF4 EFNA1 EFNA3 EFNB1 ELFN1 ENTREP1 EPN3 EPS8L2 ESPN ETS1 F2RL1 F2RL3 FABP5 FADS2 FAM89A FASN FAT1 FGFR1 FHL1 FLT4 FMNL3 GAB3 GAS2L3 GDPD5 GGH GJA4 GLIS3 GPRC5B GREB1L GRK5 GRN GRPEL2 HCN2 HDAC5 HDAC9 HID1 HLA-A HLX HOMER3 HOOK2 HSPA12B HSPA1A IFI27 IFITM1 INS IQCE IQCK ISOC2 ITGA4 ITPKB ITPR3 JCAD JUNB JUP KANK3 KATNB1 KHDRBS3 KIT KITLG KLF4 LAP3 LAPTM5 LETMD1 LGALS9 LPXN LRP3 LSS LYPD6 MAD2L1BP MCCC2 MDFIC MDK MERTK MFAP2 MICAL3 MINDY1 MMP15 MN1 MOSPD1 MPP7 MRAS MRM1 MTG2 MVB12B MYO18A MYOZ2 N4BP3 NALF1 NARS2 NAV2 NDRG1 NDRG4 NEDD4L NEDD9 NES NFKBIE NHSL3 NIBAN1 NID2 NOG NOSIP NOX4 NPR1 NR2F6 NT5E NUTM2D OAF OGFRL1 OLFML3 PAFAH1B3 PALD1 PAN2 PARM1 PBX1 PCDH12 PCK2 PDE2A PDGFB PGF PGPEP1 PHLDA1 PHLDB2 PI16 PLA2G4C PLAU PLBD2 PLCB1 PLCD3 PLEKHG1 PLEKHM1 PLVAP POLM PPP1R16B PRAG1 PREX1 PRRG1 PRTG PTPRE PTPRM QPCT RAB11FIP1 RAB36 RAB3B RAI2 RAMP2 RASIP1 RASSF7 RELB RGCC RHBDF2 RHOBTB3 RNF19A ROBO4 SAXO4 SCARB1 SCUBE1 SEMA3G SERINC2 SERPINE2 SFRP1 SHROOM1 SIM2 SIPA1 SIRPB2 SLC12A2 SLC16A5 SLC16A9 SLC2A13 SLC2A6 SLC37A1 SLC38A1 SLC39A4 SLC39A6 SLC46A1 SLC6A15 SNAI2 SNCAIP SNX29 SORL1 SOX17 SOX18 SPECC1 SPTA1 STK10 STK32B STMN3 SULF1 SULF2 SYNE1 SYNE3 TBC1D24 TCIM TCP11L2 TFPI2 TGFA TIE1 TIRAP TMEM132A TMEM186 TMEM200C TNFAIP2 TNFRSF21 TNFSF10 TP53I3 TRADD TRANK1 TRIM16 TRIM2 TRIM47 TRNP1 TSEN54 TTC9 TXLNB UACA UAP1L1 USP54 VAMP8 VASH1 VAT1 VAT1L VSIR VSTM2L WARS1 WDR19 WNK4 XPR1 ZBTB9 ZFHX4 ZFPL1 ZIK1 ZNF133 ZNF205 ZNF23 ZNF32 ZNF578 ZNF668 ZNF736 ZSWIM4

Column: 41598_2019_53490_MOESM4_ESM.xlsx-Sheet1-Unnamed_2; 41598_2019_53490_MOESM11_ESM.xlsx-Up90_vs6h_Ins_AND_DOWN-175_common_elements_in_Up_Ins_90min_and_Up_Ins6h
Caption: identified 442 and 545 insulin-responsive genes at 90 min or 6 h, respectively. Conversely, SB4**3**  Dataset 3
Genes (171): ABCA1 ABCA9 ABCG1 ABI3 ACE ADAM19 ADGRA2 ADGRF5 AFAP1L1 ALDH1A3 ANTXR1 APOL3 ARHGAP32 ARHGEF6 ARL4C ARRB1 ASXL3 BCL6B BMERB1 CASK CCNA1 CCND2 CD109 CD34 CDH13 CDH6 CDKN1C CEACAM1 CERKL CHN1 CHN2 CHRNA1 CHST1 CHST2 CLEC1A CMBL COL12A1 COLEC12 COLGALT1 CRACD CSF1 CTSB CYBA CYYR1 DBNDD2 DCHS1 DELE1 DMTN DUSP16 DUSP3 EFNB1 ELFN1 EPN3 ESPN ETS1 F2RL1 F2RL3 FABP5 FAM89A FAT1 FGFR1 FHL1 FLT4 FMNL3 GAS2L3 GGH GPRC5B GREB1L GRPEL2 HDAC5 HDAC9 HID1 HLA-A HOMER3 HSPA12B IFI27 INS IQCK ITGA4 ITPKB JCAD JUNB JUP KHDRBS3 KITLG KLF4 LGALS9 LYPD6 MDK MICAL3 MMP15 MN1 MPP7 MVB12B MYOZ2 N4BP3 NALF1 NAV2 NDRG1 NDRG4 NEDD4L NES NFKBIE NID2 NOSIP NR2F6 NT5E OGFRL1 PALD1 PAN2 PBX1 PCDH12 PDE2A PGF PHLDA1 PHLDB2 PI16 PLA2G4C PLAU PLCB1 PLEKHM1 PLVAP PREX1 PTPRM QPCT RAB3B RAI2 RELB RGCC RHOBTB3 ROBO4 SERPINE2 SFRP1 SIM2 SIPA1 SLC12A2 SLC16A9 SLC2A13 SLC37A1 SLC38A1 SLC39A6 SLC6A15 SNAI2 SOX18 SPECC1 SPTA1 STK32B STMN3 SULF1 SULF2 SYNE1 TCIM TCP11L2 TFPI2 TGFA TMEM200C TNFAIP2 TNFSF10 TRIM16 TRIM47 TTC9 UACA USP54 VASH1 VAT1L VSIR WARS1 WNK4 ZFHX4 ZNF205 ZSWIM4

Column: 41598_2019_53490_MOESM4_ESM.xlsx-Sheet1-Unnamed_3; 41598_2019_53490_MOESM11_ESM.xlsx-Up90_vs6h_Ins_AND_DOWN-Down_C_vs_Ins_90min_167
Caption: identified 442 and 545 insulin-responsive genes at 90 min or 6 h, respectively. Conversely, SB4**3**  Dataset 3
Genes (153): ABCC9 ADGRG6 AFG2B ALDH1A1 AMPH ANOS1 ARHGAP24 ARMCX2 ART4 ASIC1 ASRGL1 ATAD2 AURKA BST2 C14orf132 CACNG7 CAVIN2 CCDC71L CDCA2 CDKN2A CDT1 CENPU CEP55 CEP85 CLDN5 CLSTN3 CPS1 CTSC CXCL1 CXCL8 DLGAP5 DTYMK EGR1 ELP5 ERRFI1 FBLN5 FBXO32 FKBP11 GABBR2 GAREM2 GBP1 GBP4 GDPD3 GIMAP4 GIMAP7 GIMAP8 GINS2 GLCE GOT1 GSTM4 GTSE1 H1-1 H1-2 H1-3 H1-5 H2AC11 H2AC13 H2AC14 H2AC16 H2AC17 H2BC13 H2BC18 H2BC9 H3C10 H4C13 H4C6 HELB HLA-DPB1 HMMR HSPA2 HTR1B HTRA3 IER3 IL33R ITGB1BP1 LRRC32 LY6K LYPD1 MALL MAOA MAP2 MCM2 MED8 MGARP MGP MKI67 MOCOS MT1X MYBL2 MYLK4 NACAD NDC80 NEFH NPTX1 NR5A2 NRCAM NUDCD2 NUSAP1 NXN PAK1 PDE7B PGM1 PIEZO2 PIM1 PLK1 PLXNA4 PPT1 PRDM11 PREX2 PRKAR2A PSRC1 PTER PTGER4 PTGS1 PTK7 PYGL RAD51AP1 RCC1 RNF144A RPS17 RPS6KA5 SAMSN1 SAPCD2 SHCBP1 SHISA9 SLC10A7 SLC16A7 SLC27A3 SLC40A1 SMIM10 SPAG5 SPOCD1 SPOCK1 STXBP2 SYNPO2 TACC3 TCAF2 TICRR TMEM37 TMT1A TNFSF15 TNFSF18 TNIK TSHZ3 TSPAN12 TUSC1 UBE2S UHRF1 VWA1 YPEL2 ZKSCAN5 ZNF311 ZNF367

Column: 41598_2019_53490_MOESM4_ESM.xlsx-Sheet1-Unnamed_4; 41598_2019_53490_MOESM11_ESM.xlsx-Up90_vs6h_Ins_AND_DOWN-Down_C_vs_Ins6h_205
Caption: identified 442 and 545 insulin-responsive genes at 90 min or 6 h, respectively. Conversely, SB4**3**  Dataset 3
Genes (196): ABCC9 ABI3BP ADAMTS1 ADRB2 AIG1 ANLN APOBEC3A ARHGAP11A ARHGAP24 ART4 ASF1B ASPM ATAD2 ATP13A3 AURKA BIRC5 BRCA2 BUB1 C1R C8orf48 CAPG CCBE1 CCDC190 CCL14 CCNB1 CCNB2 CCSAP CDC20 CDC45 CDCA4 CDKN3 CENPE CENPF CENPL CENPU CENPW CEP55 CIT CKAP2L CKS2 CLSPN COL3A1 CSPG5 CYP27C1 DIO2 DLGAP5 E2F8 EGR1 EPS8 ERRFI1 ETFA FAM111B FBXO42 FGF2 FGF5 FOSL1 GIMAP8 GOLGA8A GPATCH4 GPHRA GPRC5A GSTM4 GTSE1 H1-5 H2AC13 H2AC14 H2AC16 H2AC17 H2AC4 H2BC11 H2BC12 H2BC14 H2BC15 H2BC17 H2BC18 H2BC21 H3C4 H3C8 HAUS5 HIF3A HMGA2 HMGB2 HMMR INIP IQGAP3 IRAK3 IRS1 KIF11 KIF14 KIF15 KIF20B KIF23 KIF2C KIF4A KLF9 KLHL3 KNL1 KNTC1 KRT7 LMNB1 LYAR MAP3K14 MAP3K6 MCM2 MCM4 MCM5 MED8 MELK MEST MGLL MGP MKI67 MT1X MTFR1L MYBL2 NAMPT NCAPG2 NCOA7 NDC80 NEBL NECAP1 NEFH NEGR1 NEXN NFIA NUDT16 NUF2 NUP54 NUSAP1 PAK6 PBK PCLAF PER3 PLAC8 PLCB4 PLK1 PLXNA4 POLA1 POLA2 PPIG PRC1 PRKAR2B PRR15 PTGER4 PTX3 RASA2 RGS4 RPS6KA5 RRM2 S1PR3 SAMD15 SAPCD2 SATB1 SEMA3A SEMA3C SH2B2 SHISA3 SLC1A1 SLC41A2 SMC4 SNCA SNRPA1 SNRPB SPAG5 SPC25 SPOCD1 SPRED1 STEEP1 STIL SULT1B1 SULT1E1 TACC3 TEX10 TEX30 TMEM234 TMT1A TMTC1 TNFRSF1B TOP2A TPX2 TRDMT1 TSPAN12 TTC8 TTK UAP1 UGP2 UHRF1 VMAC ZNF132 ZNF300 ZNF335 ZNF395 ZNF441 ZNF567 ZNF593 ZNF699

Column: 41598_2019_53490_MOESM4_ESM.xlsx-Sheet1-Unnamed_5; 41598_2019_53490_MOESM11_ESM.xlsx-Up90_vs6h_Ins_AND_DOWN-41_common_elements_in_Down_ins90_and_Down_ins6h
Caption: identified 442 and 545 insulin-responsive genes at 90 min or 6 h, respectively. Conversely, SB4**3**  Dataset 3
Genes (40): ABCC9 ARHGAP24 ART4 ATAD2 AURKA CENPU CEP55 DLGAP5 EGR1 ERRFI1 GIMAP8 GSTM4 GTSE1 H1-5 H2AC13 H2AC14 H2AC16 H2AC17 H2BC18 HMMR MCM2 MED8 MGP MKI67 MT1X MYBL2 NDC80 NEFH NUSAP1 PLK1 PLXNA4 PTGER4 RPS6KA5 SAPCD2 SPAG5 SPOCD1 TACC3 TMT1A TSPAN12 UHRF1

Column: 41598_2019_53490_MOESM4_ESM.xlsx-Sheet1-Unnamed_7; 41598_2019_53490_MOESM11_ESM.xlsx-Up90_vs6h_SB_AND_DOWN-90m_UP_CvSB_410
Caption: identified 442 and 545 insulin-responsive genes at 90 min or 6 h, respectively. Conversely, SB4**3**  Dataset 3
Genes (404): ABCA1 ABCA6 ABCA7 ABCA9 ABCG1 ABLIM1 ABTB2 ACE ACTA2 ADAM19 ADAMTS1 ADCY9 ADGRA2 AFAP1L1 AGFG2 ALDH1A3 AMACR AMIGO1 ANKRD13B ANTXR1 APBA2 APOL3 ARHGAP1 ARHGAP12 ARHGAP32 ARHGEF3 ARID3A ARL4C ASXL3 ATP7B AVPI1 AXIN2 BCAS3 BCHE BCL2L11 BCORL1 BEND3 BLOC1S3 BMP2 BORCS6 BTBD3 BTG1 BTG2 C1orf115 C3orf52 CA5B CACNB3 CACNG6 CARHSP1 CASK CAVIN4 CCDC69 CCNA1 CCND2 CD109 CD34 CDC42EP4 CDH13 CDH6 CDKN1C CELSR1 CERKL CHRNA1 CHST2 CIC CITED2 CLCN7 CLEC1A CLMP CLN3 CMBL COL12A1 COL4A6 COLEC12 CORO1B CPM CPTP CRACD CSF1 CTC1 CTNNBIP1 CTSB CTTNBP2 CXADR CXCR4 CYBA CYP26B1 CYTH3 CYYR1 DACH1 DBNDD2 DCHS1 DELE1 DEPP1 DIPK2B DMTN DOCK11 DOCK6 DOP1B DSEL DST DTNA DTX4 DUSP3 DUSP5 E2F7 EBF1 EDIL3 EFNB1 EHMT2 ELFN1 ENTREP1 EPHA4 EPN3 EPOR ESPN ESX1 ETHE1 ETS2 EXTL3 FABP5 FADS2 FAM171A2 FAM53B FAM89A FANCE FARP1 FARS2 FAT1 FAXDC2 FBXL16 FDXR FHL1 FLT4 FLYWCH1 FOXA1 FOXO3 FZD5 GAB1 GAB2 GAB3 GADD45A GAS2L3 GCNT1 GDF15 GGH GIT1 GLCCI1 GLMP GNAI1 GPRC5B GREB1L GRINA GRN HDAC5 HDAC9 HECA HECTD3 HELZ2 HID1 HLA-A HLX HMOX1 HOMER3 HOXB8 HSPA12B IFI27 IFIT2 IFIT3 IGFBP5 ING1 INS IQCK IRS2 ISG20 ITGA4 ITGB4 ITGB8 ITPKB ITPR3 JCAD JMY JUND JUP KCNMA1 KDR KHDRBS3 KITLG KLF2 KLF6 KLHDC8B LGALS9 LMBR1L LONRF3 LRRC20 LRRC3 LSS LTBP4 LURAP1L LYN LYPD6 MAD2L1BP MADD MAMDC2 MARVELD1 MDK MEGF9 MEIS2 MEPCE MICAL1 MIEF2 MLF1 MMP15 MORN4 MPP7 MRAS MTHFR MTSS2 MYO1D MYOZ2 MYPN N4BP3 NAGS NATD1 NAV2 NDRG1 NDRG4 NDST1 NEDD4L NFIX NFKB2 NHSL3 NID2 NLGN4Y NLRC5 NOSIP NPC1 NSMF OAS1 OGFRL1 ORAI1 ORAI3 PALD1 PARD6A PCBP4 PCDH12 PCDH9 PDE2A PDK4 PDLIM1 PEPD PERP PEX16 PGF PHLDA1 PHLPP1 PI16 PIAS4 PIK3IP1 PIP4P1 PITPNM1 PKDCC PLA2G15 PLA2G4C PLAU PLBD2 PLCB1 PLCD3 PLD2 PLEKHF1 PLEKHG1 PLEKHH3 PLEKHM1 PLIN2 PLK2 PMAIP1 PPP1R15A PPP1R16B PRAG1 PRDM1 PREX1 PRKAB1 PSPH RAB11FIP1 RAB36 RAB3B RAB3IL1 RAG1 RAI2 RARG RELB RESF1 RETSAT RFK RHBDF2 RHOBTB3 RNF169 RNF19A ROBO4 RP1L1 RPUSD4 SAMHD1 SAP30L SC5D SCUBE1 SERINC2 SERINC5 SERPINE2 SERTAD2 SFRP1 SH3BP5 SHROOM1 SIM2 SKIDA1 SLC12A2 SLC12A7 SLC16A9 SLC17A5 SLC25A30 SLC2A6 SLC37A1 SLC38A1 SLC46A1 SLC4A11 SLC6A15 SLFN5 SLIT2 SMAD1 SNX30 SP4 SPATA20 SPECC1 SPTA1 SQSTM1 SRGAP1 SSH2 ST3GAL5 STC1 STK32B STMN3 SULF1 SULF2 SYNE1 SYNE3 SYT9 TACC1 TAP1 TCP11L2 TEP1 TFEB TFPI2 TGFA TGFBI TGFBR3 THBD TIE1 TIGD2 TMCC2 TMCC3 TMEM140 TMEM200C TMEM63B TNFAIP2 TNFRSF10C TNFSF10 TOB1 TPGS1 TRIM16 TRIM2 TRIM7 TSHZ1 TTC9 TXNIP UACA UAP1L1 ULK1 ULK2 USP11 USP31 UTRN VASH1 VAT1 VAT1L VCAN VPS18 WARS1 WDR24 WDR81 WNK4 WNT9A YPEL3 ZBTB22 ZFHX4 ZFP30 ZKSCAN4 ZNF205 ZNF425 ZNF490 ZNF524 ZNF554 ZNF589 ZNF764 ZNF768 ZNF836

Column: 41598_2019_53490_MOESM4_ESM.xlsx-Sheet1-Unnamed_8; 41598_2019_53490_MOESM11_ESM.xlsx-Up90_vs6h_SB_AND_DOWN-6h_UP_CvSB_698
Caption: identified 442 and 545 insulin-responsive genes at 90 min or 6 h, respectively. Conversely, SB4**3**  Dataset 3
Genes (684): ABCA3 ABCA6 ABCA9 ABCB6 ABCC6 ABHD11 ABHD17C ABLIM1 ACKR3 ACOT2 ACP2 ACR ACSF2 ACTA2 ADAMTS1 ADAMTS9 ADCY9 ADGRF5 ADGRL2 AFAP1L1 AGFG2 AIFM2 ALDH1A3 ALDH3A2 ALDH4A1 AMDHD2 AMN1 ANKRD33B ANKRD35 ANKS1A ANXA4 APBB1 APLN APOD APOL1 APOL2 APOL3 APOL6 ARHGAP23 ARHGAP26 ARHGAP27 ARHGAP39 ARHGEF3 ARHGEF6 ARHGEF7 ARL4C ARMCX3 ASXL3 ATF3 ATL1 ATP1B1 ATP6V0A1 ATP7B AVPI1 B3GALNT1 B3GALT4 B4GALT5 BCL2L1 BCLAF3 BCORL1 BIRC3 BMERB1 BMP2 BST1 C17orf58 C1orf115 C1orf54 CA5B CALCOCO2 CAMKK2 CARD16 CARHSP1 CARMIL1 CASK CASP7 CAVIN4 CBR1 CC2D2A CCDC102A CCDC69 CCDC85B CCDC88C CCNA1 CCND1 CCND2 CCND3 CCRL2 CD109 CD2BP2 CD34 CD47 CD55 CDC25B CDC42EP2 CDC42EP4 CDH13 CDH6 CDKN1C CDON CDS2 CEACAM1 CEBPD CEP290 CERS1 CES2 CHRNA1 CHST2 CIAO2B CITED2 CKLF CLCN7 CLDN1 CLDN5 CLEC1A CLU CMAS CMBL CMTM7 CNKSR3 CNNM3 COBLL1 COL12A1 COLEC12 COMMD3-BMI1 CORO1B CORO2A CORO2B CPNE8 CRACD CSF1 CTC1 CTDSPL CTSB CTSK CUTA CXADR CXCL1 CXCL2 CXCL8 CYBA CYLD CYP4X1 CYYR1 DACH1 DBNDD1 DBNDD2 DCHS1 DDIT4L DENND4C DEPP1 DGKA DIPK2A DIPK2B DMTN DNAJC1 DOCK11 DOCK5 DOP1B DPP4 DST DTNA DTX3L DTX4 DUSP10 DUSP14 DUSP3 DUSP5 DYNC2H1 DYNLRB1 EBF1 ECH1 EEF2K EFNB1 EGLN3 ELFN1 ELMOD1 ENDOD1 ENO2 ENTREP1 EPHX4 EPN3 EPOR EPS8L2 ESPN ETS2 EVA1C EVC EXD2 EXTL3 EZR FABP5 FAM107A FAM89A FANCE FAS FAXDC2 FBXL16 FBXO31 FBXO6 FCHSD1 FDX2 FDXR FES FHL1 FIG4 FLOT2 FLYWCH1 FN3K FNDC4 FOXF1 FOXO3 FOXRED2 FRY FYN GADD45A GALNT12 GALNT15 GAS2L3 GCNT1 GDF15 GDF5 GDPD5 GGH GLMP GLRX GPD1L GPR137C GPR162 GPRC5B GRB14 GREB1L GRINA GRK5 GRN GTPBP8 HDAC11 HDAC5 HDAC9 HECTD3 HELZ2 HGSNAT HID1 HIKESHI HLA-A HLA-E HLX HMGN4 HMOX1 HOOK2 HOXB8 HSD3B7 HSPA12B HSPA1A HSPA1B HTR1B HYCC1 ICAM1 ICAM2 ICAM3 IFI27 IFIH1 IFIT2 IFIT3 IFIT5 IFITM2 IFITM3 IGFBP2 IGFBP5 IL17RA IL27RA IL6 INA ING5 INKA2 INPP1 INPP5J INS IQCK IQCN IRAG1 IRF1 IRF7 IRS2 ISCU ISG20 ITGA3 ITGA4 ITGA6 ITGB4 ITGB8 ITPKA ITPKB ITPR3 JAG1 JOSD1 JUND KAT2B KCNJ2 KCTD12 KCTD13 KDR KHDRBS3 KIF19 KITLG KLF2 KLF6 KLHDC8B KLRG1 LDAF1 LDLR LDLRAP1 LGALS3 LGALS9 LGR4 LIFR LONRF1 LPCAT4 LRCH4 LRFN3 LRFN4 LRP11 LRRC45 LRRC8B LRRC8E LRSAM1 LSS LTBR LURAP1L LYN LYPD6 LYVE1 MACIR MAFB MAMDC2 MAMLD1 MAN1A1 MAP3K5 MARVELD1 MCAM MCOLN1 MDFIC MDK MEIS2 MEPCE MFSD6 MFSD8 MICAL3 MIEF2 MINDY2 MLKL MOSPD1 MPC1 MPP7 MPZL2 MRAS MRPL34 MRPL38 MRPS18B MTSS2 MTURN MVP MYADM MYO18A MYO5C MYOZ2 MYRIP N4BP3 NAA60 NAGS NBEAL2 NCR3LG1 NDRG1 NDRG4 NDST1 NDUFA2 NEDD4L NES NEU1 NFKB2 NHSL3 NID2 NIPAL2 NIPAL3 NLGN4Y NMI NOSIP NPC1 NPR1 NR5A2 NRROS NTHL1 NTSR1 NUAK2 OAF OAS1 OGFRL1 OLFML3 OPTN ORAI3 OSBPL10 OSBPL3 OSGIN1 OSMR P2RX4 P2RX7 PALD1 PAQR4 PARD6A PARP14 PBX1 PCBP4 PCDH12 PCDH7 PCYT2 PDCD2L PDE2A PDE6D PDK2 PDK4 PDLIM1 PDP1 PECAM1 PEMT PERP PEX16 PGF PGPEP1 PHLDA1 PHLDB2 PHLPP1 PHLPP2 PI16 PLA2G15 PLA2G4C PLAGL1 PLAU PLCB1 PLCD3 PLEKHF1 PLEKHG1 PLEKHM1 PLIN2 PLK2 PLPP1 PMP22 POLG2 POLR3G POLR3GL POMK POU2F2 PPARA PPL PPM1H PPP1R15A PPP1R3C PPP2R5B PPP3CC PRICKLE4 PRKAB1 PRKAR2B PRSS12 PRUNE2 PRXL2B PRXL2C PTGER4 PTPRH PTPRJ PTPRR QPCT RAB11A RAB11FIP1 RAB29 RAB3B RAB3IL1 RAB3IP RABIF RAD50 RAI2 RAPGEF5 RARG RASIP1 RASSF2 RASSF7 RELB RESF1 RETSAT RFK RFNG RGS14 RHBDF1 RHBDF2 RHOQ RHPN1 RIMS2 RIN1 RNASE1 RNF125 RNF144B RNF149 RNF19A RP1L1 RPP25 RRAGC RSPO3 RTL8A S100A6 SAMD10 SAMHD1 SANBR SAP30L SARM1 SAT1 SCARA3 SCN3B SCN5A SCN9A SCRN1 SCUBE1 SDC4 SDCBP SEC11C SELPLG SEMA4B SEMA6B SERINC5 SERPINB2 SERPINE2 SFXN3 SH3BP5 SH3TC2 SHROOM1 SIK3 SLC12A2 SLC12A7 SLC16A2 SLC16A9 SLC17A5 SLC1A1 SLC25A4 SLC26A11 SLC2A12 SLC2A13 SLC2A6 SLC30A4 SLC37A1 SLC38A1 SLC46A1 SLC46A3 SLC49A4 SLC4A11 SLC67A1 SLC6A15 SLC7A7 SLCO4A1 SMAD1 SMCHD1 SORBS1 SORT1 SPECC1 SPIN2B SPTA1 SQSTM1 SRGAP1 SSH3 ST3GAL1 ST3GAL5 ST6GALNAC1 STC1 STEAP1B STING1 STK10 STK3 STMN3 STX11 STX4 STX7 STXBP1 SULF1 SULF2 SYNE1 SYNE3 SYNGR2 SYNGR3 SYT1 SYT9 TACC1 TACC2 TACSTD2 TAP1 TBC1D24 TCEA2 TCEAL7 TCP11L2 TEAD4 TFEB TFPI2 TGFA TGFBR3 THBD THBS3 THSD7A TM4SF1 TM4SF18 TMC6 TMCC3 TMEM140 TMEM179B TMEM200C TMEM219 TMEM35A TMEM51 TMEM63B TMEM71 TMOD2 TNFAIP2 TNFAIP3 TNFRSF10A TNFRSF10C TNFRSF14 TNFRSF1A TNFSF10 TNFSF13 TNIP1 TOB1 TOP1MT TOR3A TPD52 TPPP TRAF5 TRIB3 TRIM2 TRIM21 TRIM25 TRMT2B TSEN54 TSPAN5 TSR3 TTC28 TTC9 TUBB2A TUBG2 TYRO3 TYW1B UAP1L1 UBE2L6 UCP2 UNC5B UNC93B1 USP31 VAMP8 VASH1 VAT1L VIPR1 VMA22 VSIR VWCE WARS1 WDR19 WDR54 WDR81 WFS1 WHAMM WSCD1 XIRP2 XYLT2 YWHAH ZBTB22 ZC3HAV1 ZCCHC2 ZFHX2 ZFHX4 ZFPM2 ZFYVE28 ZKSCAN4 ZNF141 ZNF205 ZNF213 ZNF267 ZNF337 ZNF346 ZNF497 ZNF517 ZNF524 ZNF600

Column: 41598_2019_53490_MOESM4_ESM.xlsx-Sheet1-Unnamed_9; 41598_2019_53490_MOESM11_ESM.xlsx-Up90_vs6h_SB_AND_DOWN-248_common_elements_in_90m_UP_CvSB_and_6h_UP_CvSB
Caption: identified 442 and 545 insulin-responsive genes at 90 min or 6 h, respectively. Conversely, SB4**3**  Dataset 3
Genes (244): ABCA6 ABCA9 ABLIM1 ACTA2 ADAMTS1 ADCY9 AFAP1L1 AGFG2 ALDH1A3 APOL3 ARHGEF3 ARL4C ASXL3 ATP7B AVPI1 BCORL1 BMP2 C1orf115 CA5B CARHSP1 CASK CAVIN4 CCDC69 CCNA1 CCND2 CD109 CD34 CDC42EP4 CDH13 CDH6 CDKN1C CHRNA1 CHST2 CITED2 CLCN7 CLEC1A CMBL COL12A1 COLEC12 CORO1B CRACD CSF1 CTC1 CTSB CXADR CYBA CYYR1 DACH1 DBNDD2 DCHS1 DEPP1 DIPK2B DMTN DOCK11 DOP1B DST DTNA DTX4 DUSP3 DUSP5 EBF1 EFNB1 ELFN1 ENTREP1 EPN3 EPOR ESPN ETS2 EXTL3 FABP5 FAM89A FANCE FAXDC2 FBXL16 FDXR FHL1 FLYWCH1 FOXO3 GADD45A GAS2L3 GCNT1 GDF15 GGH GLMP GPRC5B GREB1L GRINA GRN HDAC5 HDAC9 HECTD3 HELZ2 HID1 HLA-A HLX HMOX1 HOXB8 HSPA12B IFI27 IFIT2 IFIT3 IGFBP5 INS IQCK IRS2 ISG20 ITGA4 ITGB4 ITGB8 ITPKB ITPR3 JUND KDR KHDRBS3 KITLG KLF2 KLF6 KLHDC8B LGALS9 LSS LURAP1L LYN LYPD6 MAMDC2 MARVELD1 MDK MEIS2 MEPCE MIEF2 MPP7 MRAS MTSS2 MYOZ2 N4BP3 NAGS NDRG1 NDRG4 NDST1 NEDD4L NFKB2 NHSL3 NID2 NLGN4Y NOSIP NPC1 OAS1 OGFRL1 ORAI3 PALD1 PARD6A PCBP4 PCDH12 PDE2A PDK4 PDLIM1 PERP PEX16 PGF PHLDA1 PHLPP1 PI16 PLA2G15 PLA2G4C PLAU PLCB1 PLCD3 PLEKHF1 PLEKHG1 PLEKHM1 PLIN2 PLK2 PPP1R15A PRKAB1 RAB11FIP1 RAB3B RAB3IL1 RAI2 RARG RELB RESF1 RETSAT RFK RHBDF2 RNF19A RP1L1 SAMHD1 SAP30L SCUBE1 SERINC5 SERPINE2 SH3BP5 SHROOM1 SLC12A2 SLC12A7 SLC16A9 SLC17A5 SLC2A6 SLC37A1 SLC38A1 SLC46A1 SLC4A11 SLC6A15 SMAD1 SPECC1 SPTA1 SQSTM1 SRGAP1 ST3GAL5 STC1 STMN3 SULF1 SULF2 SYNE1 SYNE3 SYT9 TACC1 TAP1 TCP11L2 TFEB TFPI2 TGFA TGFBR3 THBD TMCC3 TMEM140 TMEM200C TMEM63B TNFAIP2 TNFRSF10C TNFSF10 TOB1 TRIM2 TTC9 UAP1L1 USP31 VASH1 VAT1L WARS1 WDR81 ZBTB22 ZFHX4 ZKSCAN4 ZNF205 ZNF524

Column: 41598_2019_53490_MOESM4_ESM.xlsx-Sheet1-Unnamed_10; 41598_2019_53490_MOESM11_ESM.xlsx-Up90_vs6h_SB_AND_DOWN-90m_DOWN_CvSB
Caption: identified 442 and 545 insulin-responsive genes at 90 min or 6 h, respectively. Conversely, SB4**3**  Dataset 3
Genes (323): ABAT ABCC9 ABL1 ABL2 ACYP1 ALDH1A1 AMPH ANGPTL4 ANKRD1 ANKRD50 APOBEC3A ARHGAP24 ARHGAP33 ARID5A ARL4A ARL5A ARMCX2 ART4 ATAD2 ATG10 ATP13A3 AUTS2 BCL6 BHLHE40 BIRC2 BPGM BRCA1 BST2 BYSL C21orf58 CABLES1 CACNG7 CCDC136 CCDC190 CCL2 CCN2 CCNB1 CCNB2 CD274 CDCA7 CDKN2A CENPI CENPU CEP55 CFI CLCN4 CLSTN3 CPEB3 CPS1 CTHRC1 CTSC CWC22 DAAM1 DBF4 DDIT4 DDX21 DHRS3 DHRS9 DLC1 DLGAP5 DNAJA4 E2F8 EDN1 EEIG2 EHD3 ELP6 EMCN ENC1 EPB41L2 ESM1 ETV4 ETV6 EZH2 F2RL1 FAM107B FANCB FAP FBLIM1 FBXO25 FBXO32 FHOD1 FIGNL1 FIS1 FLT1 FLVCR1 FOSL1 FOSL2 FOXC1 FOXC2 FOXS1 FSTL3 FZD8 GABBR2 GADD45B GAREM2 GBP1 GBP4 GCLM GDF3 GDF6 GJA1 GJA5 GLB1L2 GLCE GOLGA8A GPATCH4 GPR4 GTPBP4 H1-3 H1-5 H2AC13 H2AC14 H2AC17 H2AC4 H2BC11 H2BC12 H2BC14 H2BC18 H3C7 H3C8 H4C13 H4C2 H4C3 HDGFL3 HECW2 HES1 HIVEP1 HIVEP2 HMGCS1 HMGN2 HMGN3 HMMR HRH1 HTR1D IDI1 IL33R INHBA INSIG1 INSYN2B IRF2BPL ITGA11 JADE2 JAG2 KANK1 KATNBL1 KLF10 KLF7 LARGE1 LIMS1 LIPG LITAF LMNB1 LNX2 LRATD2 LRRC17 LRRC32 LRRC8D LSM5 LUC7L3 LUZP1 LYAR LYL1 LYPD1 MAF MAFK MAGOHB MAK16 MALL MAOA MAP1S MBNL2 MCM4 MCM8 MDFI MEF2A MEF2D MERTK METTL14 MGARP MGP MKI67 MNAT1 MPHOSPH10 MRAP2 MRPL17 MTFR2 MYC NDC80 NEDD9 NEFH NEK10 NEK7 NFKB1 NHLRC3 NIFK NMB NOCT NOL4L NOP58 NPTX1 NR3C1 NRARP NRCAM NUSAP1 OSGIN2 OXNAD1 PAK1IP1 PAK6 PALLD PCDHB5 PDGFA PDK3 PELI1 PER2 PFKFB3 PGM1 PLA2G4A PLK3 PLOD2 PMEPA1 PNO1 PNPT1 PPFIBP2 PPP1R3B PPP4R2 PREX2 PRICKLE2 PRPF38A PRR15 PTGR2 PTGS1 PTGS2 PTK7 PTPN12 PTPRE PTTG1 PUM3 PYGL RARA RBM28 RBMS1 RCC1 RFX2 RGS3 RHOB RND1 RNF144A RUNX1 SAMD15 SAMD4A SAMSN1 SCRN1 SGK1 SGO2 SHISA2 SHISA9 SIK1 SKIL SLC10A7 SLC25A32 SLC25A37 SLC7A2 SMAD6 SMAD7 SMC2 SMIM15 SMOC1 SMURF2 SNAI1 SNAI2 SNRPD1 SOX4 SPAG5 SPATA13 SPDL1 SPHK1 SPOCD1 SPOCK1 SPRY4 SPSB1 SPTBN5 SREK1 SRF SRSF3 STC2 STK17A STK38L STXBP2 SULT1B1 TACC3 TANK TCIM TEAD3 TEX15 TIPARP TIPE3 TNFSF15 TNIK TRIM24 TRIM56 TRMT10C TSEN2 TSLIG1 UAP1 UCK2 UHRF1 USP48 WDR43 WEE1 XRCC2 YAE1 YIPF5 YPEL2 ZBTB21 ZDHHC13 ZNF175 ZNF530 ZNF670 ZNF697 ZNF77 ZNF792 ZNF92 ZSWIM6

Column: 41598_2019_53490_MOESM4_ESM.xlsx-Sheet1-Unnamed_11; 41598_2019_53490_MOESM11_ESM.xlsx-Up90_vs6h_SB_AND_DOWN-6h_Down_CvSB
Caption: identified 442 and 545 insulin-responsive genes at 90 min or 6 h, respectively. Conversely, SB4**3**  Dataset 3
Genes (552): ABL1 ABL2 ACSL4 ADCY4 ADTRP AKT1 ALCAM ALDH1A1 ALDH9A1 ALPK3 ANGPTL4 ANKRD50 ANLN AOX1 AP1S3 APBB2 ARAP3 AREL1 ARF4 ARHGAP11A ARHGAP24 ARIH2 ARL4A ARL5A ARMC8 ART4 ASPM ATAD2 ATOSB ATP13A2 ATP13A3 ATXN7L2 AURKA BCL2L13 BCL9 BEND3 BGN BHLHE40 BIRC2 BIRC5 BLTP3B BMPR2 BPGM BRIP1 BRPF3 BTBD19 BTBD7 BUB1 BYSL C1QTNF5 C21orf58 CABLES1 CACHD1 CALD1 CAMSAP2 CARD11 CASP2 CBFB CBLB CCDC136 CCDC190 CCN2 CCNB1 CCNB2 CD163L1 CDC42EP1 CDC6 CDCA7 CDCA8 CDK14 CENPE CENPF CEP126 CEP170 CEP55 CERK CHST11 CHTF18 CIAO2A CKAP2L CKS2 CLCN4 CLMN COL1A2 COL4A4 COL5A1 CPA4 CPEB4 CPNE5 CPSF6 CREBZF CSRNP2 CSRP1 CTNNB1 CTSC CTTNBP2NL CYB561 DAAM1 DAB2IP DCP1A DDIT4 DDX3X DENND11 DENND5B DESI2 DHH DHRS3 DIO2 DIXDC1 DLC1 DLG1 DLG5 DLGAP5 DNA2 DNAJB5 DOCK8 DPH7 DPYSL3 DRAXIN DSE DUSP23 DUSP4 DYNLT5 E2F4 E2F8 EDN1 EEIG1 EEIG2 EFNA1 EFNA5 EHD4 ELF2 ELK3 ENC1 ENG EPHB1 EPHB4 ERF ERRFI1 ESM1 ETV6 EVA1A EXT1 F2R F2RL1 F2RL2 FAAP100 FAM110D FAM117B FAM120B FAM168B FAM20C FAR2 FAT1 FAT4 FBLIM1 FBLN5 FBXL13 FBXO32 FGF2 FGF5 FHIP2A FHL3 FHOD1 FKBP11 FLT1 FMNL3 FNDC3B FOCAD FOXC1 FOXC2 FOXS1 FSTL3 FUBP1 FZD1 FZD8 GABBR2 GABRE GADD45B GALNT10 GALNT2 GATAD2B GDAP1 GDF6 GJA1 GJA4 GJA5 GOT1 GPR4 GPX8 GTF2I GTSE1 H1-5 H2AC14 H3C8 HDDC2 HDGFL3 HES1 HES2 HEY2 HHIP HIVEP1 HIVEP2 HMGA2 HMGB1 HMMR HNRNPA0 HNRNPM HNRNPR HOXA11 HOXA3 HRH1 HTR1D HYAL2 IFFO2 IFI44 IGF2BP1 IGF2BP2 IL7R INHBA IP6K2 IQGAP3 IRF2BPL IRF6 ITGA11 ITGA5 ITGAV ITGB3 ITSN2 IVNS1ABP JADE2 JAG2 KANK1 KCNAB1 KCNMB1 KCTD1 KCTD16 KDM1A KDM2B KDM3A KDM5B KDM7A KHNYN KIF11 KIF20A KIF20B KIF21A KIF23 KIF4A KIFC1 KLF10 KLHL13 KLHL24 KLHL6 KNL1 KRT7 KRT80 LDB1 LFNG LIMS1 LIPG LLPH LMCD1 LMNB2 LPCAT2 LRATD2 LRRC8A LUZP1 LYL1 LYPD1 MAF MAFK MAGI1 MANF MAP1S MAP2 MAP7D1 MAST4 MCTP1 MDFI MECOM MED8 MERTK MEST MEX3A MEX3C MEX3D MFNG MGAT4A MGLL MGP MIA2 MIPOL1 MKI67 MLLT3 MPHOSPH10 MRC2 MT1E MT2A MTF2 MTHFD1L MTMR6 MYBL2 MYLK2 MYO10 MYO1B MYO1E MYOM3 NAA15 NAA50 NARF NAV1 NCAPD2 NCKAP5L NCOR2 NDC80 NEB NEDD9 NEGR1 NEK6 NEK7 NFATC4 NFIA NFYA NHSL1 NIFK NOL4L NPAS2 NR1I3 NR3C1 NRARP NREP NRIP1 NRK NRXN3 NUF2 NUSAP1 NYNRIN ODF2 OSGIN2 P4HA3 PAIP2 PAK6 PALLD PARP12 PARP2 PBX3 PCDH1 PCGF3 PDE1C PDE7A PDGFA PDGFC PDLIM7 PELI1 PELI2 PER2 PFKFB3 PGM2L1 PHC2 PHLDB1 PIK3R3 PLA2G4A PLAC8 PLCB4 PLK1 PLK3 PLOD2 PLXNA2 PLXNA4 PMEPA1 PNO1 PPARD PPP1R13L PPP1R3B PRC1 PREP PREX2 PRICKLE2 PROSER1 PROX1 PRR15 PRRC1 PSMC6 PTGFRN PTGS2 PTPN12 PTPRE PTPRG PTPRK PUM1 RAI14 RARA RBMX RBPJ RCC2 REST RFTN1 RFX2 RGS3 RGS4 RHOB RHOBTB1 RLF RND1 RNF121 RNF44 ROR1 RSPRY1 RTKN RUNX1 S1PR3 SAE1 SAMSN1 SAMTOR SEC22B SEC24A SEC24D SEMA3C SEMA3F SEMA6C SENP7 SERP1 SETD4 SFPQ SGK1 SGO2 SH3BP4 SH3GL1 SH3RF3 SIK1 SINHCAF SIPA1L3 SIX4 SKIL SLC16A5 SLC29A1 SLC30A7 SLC39A7 SLC4A2 SLC4A7 SLC67A2 SLC7A2 SMAD6 SMAD7 SMARCC1 SMC2 SMURF2 SNAI1 SNAI2 SNX25 SOBP SOX4 SP3 SPAG5 SPATA13 SPATA31H1 SPDL1 SPHK1 SPIN1 SPOCD1 SPRED1 SPSB1 SRPX2 ST6GAL1 STAT5B STC2 STIL STK24 STK38L STX6 SULT1B1 SULT1E1 TACC3 TBC1D16 TBL1XR1 TCIM TDG TEAD2 TES TGFB1 TGFB2 TGIF1 TGM2 TIA1 TIPE3 TLE2 TLE3 TMC7 TMCC1 TMEM164 TMEM167A TMEM204 TMEM255B TNFRSF19 TNFSF15 TOM1 TOP2A TPM1 TPX2 TRMT10C TSLIG1 TSPAN6 TULP4 UAP1 UBE2S UCK2 UGDH URB2 USP33 VASP VCAN VEGFA WDR43 WWP1 WWTR1 XBP1 YAE1 YIPF5 ZBED4 ZBTB17 ZBTB38 ZFHX3 ZFP36L1 ZMYM2 ZNF107 ZNF124 ZNF146 ZNF175 ZNF260 ZNF275 ZNF436 ZNF48 ZNF503 ZNF516 ZNF519 ZNF551 ZNF608 ZNF610 ZNF618 ZNF644 ZNF697 ZNF704 ZNF708 ZNF77 ZNF770 ZNF792 ZNF827 ZNF92 ZSCAN2 ZSCAN31 ZSWIM6

Column: 41598_2019_53490_MOESM4_ESM.xlsx-Sheet1-Unnamed_12; 41598_2019_53490_MOESM11_ESM.xlsx-Up90_vs6h_SB_AND_DOWN-159_common_elements_in_90m_DOWN_CvSB_and_6h_Down_CvSB
Caption: identified 442 and 545 insulin-responsive genes at 90 min or 6 h, respectively. Conversely, SB4**3**  Dataset 3
Genes (156): ABL1 ABL2 ALDH1A1 ANGPTL4 ANKRD50 ARHGAP24 ARL4A ARL5A ART4 ATAD2 ATP13A3 BHLHE40 BIRC2 BPGM BYSL C21orf58 CABLES1 CCDC136 CCDC190 CCN2 CCNB1 CCNB2 CDCA7 CEP55 CLCN4 CTSC DAAM1 DDIT4 DHRS3 DLC1 DLGAP5 E2F8 EDN1 EEIG2 ENC1 ESM1 ETV6 F2RL1 FBLIM1 FBXO32 FHOD1 FLT1 FOXC1 FOXC2 FOXS1 FSTL3 FZD8 GABBR2 GADD45B GDF6 GJA1 GJA5 GPR4 H1-5 H2AC14 H3C8 HDGFL3 HES1 HIVEP1 HIVEP2 HMMR HRH1 HTR1D INHBA IRF2BPL ITGA11 JADE2 JAG2 KANK1 KLF10 LIMS1 LIPG LRATD2 LUZP1 LYL1 LYPD1 MAF MAFK MAP1S MDFI MERTK MGP MKI67 MPHOSPH10 NDC80 NEDD9 NEK7 NIFK NOL4L NR3C1 NRARP NUSAP1 OSGIN2 PAK6 PALLD PDGFA PELI1 PER2 PFKFB3 PLA2G4A PLK3 PLOD2 PMEPA1 PNO1 PPP1R3B PREX2 PRICKLE2 PRR15 PTGS2 PTPN12 PTPRE RARA RFX2 RGS3 RHOB RND1 RUNX1 SAMSN1 SGK1 SGO2 SIK1 SKIL SLC7A2 SMAD6 SMAD7 SMC2 SMURF2 SNAI1 SNAI2 SOX4 SPAG5 SPATA13 SPDL1 SPHK1 SPOCD1 SPSB1 STC2 STK38L SULT1B1 TACC3 TCIM TIPE3 TNFSF15 TRMT10C TSLIG1 UAP1 UCK2 WDR43 YAE1 YIPF5 ZNF175 ZNF697 ZNF77 ZNF792 ZNF92 ZSWIM6
